Paper: PMC13541797
Source: Rummagene, which extracts columns of genes from supplementary tables. Genes are given as human symbols even where the study used another organism, and not in the table's order.

Column: 10753_2025_2384_MOESM1_ESM.docx-1-Gene_symbol
Genes (33): AGR2, AHSG, ASPN, CCL16, CD5L, COL22A1, CYP2A7, CYP3A4, CYP4A22, ENPP6, FCN2, FDCSP, FGF19, GP1BA, GSTA1, GUCA2B, HMGCS2, LTB, MGAT4C, MUC5B, SERPINB7, SFTPA2, SLC10A1, SLC26A9, SLC30A2, SPIB, SPP2, STAR, STRA6, THRSP, TTC36, VCAM1, ZG16

Column: 10753_2025_2384_MOESM1_ESM.docx-2-Gene_symbol
Genes (32): ACOX2, ACSL1, APOB, CCL2, CCL20, CCL3, CCL4, CCL5, CXCL1, CXCL10, CXCL11, CXCL3, CXCL9, ELOVL5, ELOVL6, HNF4A, ICAM1, IFNG, IGF1, IGF2, IL1B, IL6, MMP10, MMP19, MMP2, MMP9, MTTP, PDGFRA, PPARA, PPARGC1A, SERPINE1, SERPINH1
